Source: Rummagene, which extracts columns of genes from supplementary tables. Genes are given as human symbols even where the study used another organism, and not in the table's order.

Genes (19): CCNE1 EGFR EPHB3 EPHB6 ERBB2 FGFR1 FGFR2 GAB2 GATA4 GATA6 IGF1R KLF5 KRAS MCL1 MET MYB MYC SOX9 VEGFA
Column: v1.xml-Table_1-CandidateTarget_s_Bold_designatestherapeutic_target

Genes (17): APC ARID1A ATM CASP3 CCSER1 CDKN2A FHIT MACROD2 PARD3B PDE4D PRKN PTEN PTPRD RBFOX1 RUNX1 SMAD4 WWOX
Column: v1.xml-Table_2-CandidateTarget_s

Paper: PMC3432726
